Paper: PMC11377710
Gene lists read by software from the paper's tables and supplementary files (Rummagene). Names were converted to human gene symbols, whatever the organism studied; row order is not kept.

Column: 41598_2024_72024_MOESM2_ESM.xlsx-Table_S1-Unnamed_1
Genes (12): NCAM1, PDGFRA, COL1A1, SOX2, DLL3, KLRC3, TGFBI, COL1A2, DAB2, THBS1, NF1, S100A4

Column: 41598_2024_72024_MOESM4_ESM.xlsx-Table_S3-Unnamed_1
Genes (185): PDLIM1, COQ3, HMOX1, OGFOD2, SLC25A12, NDUFS2, SCARA5, HEPH, GLRX, GSTO1, PRDX4, CLN8, DHRS13, OXA1L, PTS, CRYZL1, P4HTM, GSTM2, CYB561, DHRSX, DHRS4, FOXRED2, SLC25A22, HMOX2, MSRA, PRNP, FDXR, GCH1, GSTCD, GSTM3, ENOX1, COQ2, ATOX1, TXNDC2, FDX1, DHRS3, OGFOD1, FRRS1, EGLN1, DHRS11, FLVCR2, FTL, SLC1A6, HAMP, HIF1A, GPX1, SLC1A7, SLC39A8, SBNO2, PRDX2, FTH1, GSTP1, NDUFB4, MBP, NDOR1, PRDX1, TXNRD1, CYB5R3, CYBA, DHRS7B, ATP1A2, PFKP, DHRS4L2, GPX3, DHRS12, G6PD, STEAP2, COQ5, TXNRD2, SLC1A3, ARL6IP5, SLC1A2, SRXN1, GPX7, SLC25A37, DHRS2, FOXRED1, FLVCR1, LRP1, DHRS9, ABCC1, SLC40A1, ISCA2, SLC48A1, STEAP4, FES, MGST3, GSTM4, CYBRD1, KCNJ10, EPAS1, SLC11A2, LSP1, SOD2, OXSR1, SCAF4, DHTKD1, STK25, CYB5R1, NXN, ENOX2, NDUFA6, GLRX5, MICAL1, PSEN1, HIF3A, HHEX, GCLM, SLC38A7, CD163, TXN, GSTK1, PRDX3, GPX8, GLRX3, HAGHL, SLC1A1, SLC7A11, MGST2, SLC25A18, SOD1, CYB5D1, SLC39A14, CYB5R2, ISCA1, PRDX5, SLC25A13, CRYZ, ITGB1, GSTO2, EGLN3, GRM1, COQ9, PRAF2, GSS, CYB5R4, PYROXD1, JUNB, IPCEF1, MICAL3, LPO, TF, STEAP3, SLC25A28, MGST1, GCLC, MPO, GSTA4, NQO1, STEAP1, NMRAL1, PRDX6, QDPR, FDX2, CYB5R5, SPR, CYB5D2, GLRX2, PER2, MICAL2, GSTM5, GSR, TFR2, CYB5B, CYB5A, LAMTOR5, ARL6IP1, DHRS7, PDSS2, CDKN2D, CAT, TFRC, HAGH, GPX4, TXNRD3, COQ6, DHRS1, PDSS1, COQ7, CYBB, EGLN2, CP, ERCC2, NTSR1, SLC17A7
